Paper: PMC11680438
Gene lists read by software from the paper's tables and supplementary files (Rummagene). Names were converted to human gene symbols, whatever the organism studied; row order is not kept.

Column: viruses-16-01806.nxml-Table_5-Unnamed_0
Genes (18): C3 CCL4 CXCL12 CXCL14 CXCR6 DLL1 FOS IDO1 IL17B IL5RA LAMP3 MBL2 MC2R NFATC2 PLCG1 PLG POMC STIM1

Column: viruses-16-01806.nxml-Table_5-AE
Genes (18): ABCB1 CBL CCL14 CD27 CD3D CD3G CD40LG CD74 DDR2 FOS IL17RC IL1RAP PDK1 RASGRP1 TGM2 TRAF4 TREM2 VEGFA

Column: viruses-16-01806.nxml-Table_6-Unnamed_0
Genes (18): AHR CD19 CEBPB GAST IFNL1 IGF2 ITPR1 MFGE8 MMP2 NR3C1 NT5E PDGFRA PLD1 PTK2B PTX3 SMAD7 TCF3 UNG

Column: viruses-16-01806.nxml-Table_6-AE
Genes (18): BDNF CAV1 CCL14 CD247 CD28 CD3E CD3G CD8A CXCL10 CXCL11 ESR1 ETS1 GNLY HAVCR2 IL17RD LEF1 NT5E PTGS2
